Paper: PMC4640166
Gene lists read by software from the paper's tables and supplementary files (Rummagene). Names were converted to human gene symbols, whatever the organism studied; row order is not kept.

Column: 12864_2015_Article_2034.nxml--Gene_symbol_s
Caption: adjusted for cell composition and array batch (see Methods for details). A total of 3**6**  Results for the top 30 gene-annotated autosomal DMRs associated with sex in CHAMACOS newbornsKRT77AMDHD2,ATP6V0CPPP1R3GCDK6TFDP1CYP1A1C6orf174SMAD2ARID1BPEX10ATP5J,GABPASLC6A2A1BG,NCRNA00181PHF17NUPL1PPFIA3ZNF69REM1,NCRNA00028YWHAQLOC644649FOXN3PXDNLSHANK3SHANK2RBM39GIPC2CSNK1DNAPSAFBXO47CCDC121,GPN1
Genes (24): ARID1B CDK6 CSNK1D CYP1A1 FBXO47 FOXN3 GIPC2 JADE1 KRT77 MTCL3 NAPSA NUP58 PEX10 PPFIA3 PPP1R3G PXDNL RBM39 SHANK2 SHANK3 SLC6A2 SMAD2 TFDP1 YWHAQ ZNF69

Column: 12864_2015_2034_MOESM1_ESM.csv--Gene_Symbol_s
Genes (1113): A1BG AADAT ABCA3 ABCD3 ABCD4 ABCG4 ACLY ACTA1 ACTC1 ACTN1 ACTN2 ACTN3 ACTN4 ACVR1C ADAM33 ADAMTS8 ADAMTSL2 ADAMTSL5 ADCY10 ADCYAP1 ADGRA1 ADGRB2 ADGRD2 ADGRG7 ADRB1 AGBL4 AGRN ALDH1A3 ALG14 ALK ALKBH3 AMDHD2 AMER2 AMER3 AMN ANKRD11 ANKRD50 ANKS1B AP2B1 AP5S1 APBA1 APBB2 APC2 APCDD1 APOA5 APOB APOLD1 AQP11 ARF5 ARFGEF3 ARID1B ARID3C ARPP21 ARRB2 ASCL2 ASIC1 ASIC4 ASPNAT ASTN1 ASTN2 ASXL1 ASXL2 ASZ1 ATG4C ATG5 ATM ATOH8 ATP11A ATP1A2 ATP5MC2 ATP6V1B1 ATP8B3 AURKC AXDND1 AXL B3GNT9 BACH1 BAZ2B BBS10 BCL11A BCL11B BCL2L10 BCLAF1 BEST2 BEST4 BFSP2 BICDL2 BLCAP BMP7 BMP8B BMS1 BNC1 BNIP3 BOLA1 BOLL BORCS7 BPHL BRCA2 BRD10 BRD2 BRDT BRWD1 BST1 BSX BTAF1 C12orf56 C15orf40 C17orf75 C18orf54 C1QL1 C1QL3 C1QTNF8 C1orf21 C1orf53 C2CD4A C2orf81 C3 C3orf70 C6orf132 CA14 CACNA1A CACNA1H CACNA2D1 CACNA2D2 CACNA2D3 CACNB4 CACNG6 CACNG8 CACYBP CADM1 CALCA CALCOCO1 CALCR CAPN2 CASP12 CASZ1 CATSPER4 CBARP CBLN2 CCDC13 CCDC134 CCDC14 CCDC150 CCDC172 CCDC177 CCDC190 CCDC71 CCDC8 CCDC85A CCDC85C CCK CCL11 CCL20 CCND3 CCNE1 CCNI2 CCNO CCNP CCP110 CCSAP CD70 CD72 CD8A CDC50B CDH15 CDH20 CDH22 CDH23 CDH3 CDH8 CDH9 CDIN1 CDK13 CDK18 CDK6 CDKN2C CDO1 CDX1 CDYL CELF3 CELF4 CEP112 CEP170B CERS4 CES1 CFAP20DC CFAP298 CFB CGREF1 CH25H CHADL CHGA CHRM2 CHRND CIBAR1 CIDEA CILP2 CKAP5 CKM CLCNKB CLDND1 CLMN CLYBL CNKSR1 CNMD COBL COCH COL13A1 COL23A1 COL25A1 COL2A1 COL9A1 COQ3 COX16 COX5B COX6B2 COX7A2 COX7C CPAP CPD CPEB1 CPLANE1 CPLX1 CPLX3 CPOX CREB3L1 CREBBP CRH CRHR1 CRISP2 CRISPLD2 CROCC CRTC1 CSMD1 CSNK1D CSNK2A1 CSPG5 CSRNP1 CSTPP1 CTBP2 CTNNA2 CTSL CTSZ CTTNBP2NL CUX2 CXADR CXCL12 CXCR4 CYB5R4 CYP1A1 CYP1B1 CYP2U1 CYP4F12 CYP4F22 CYP7B1 CYS1 DAAM2 DACH1 DACT3 DCHS2 DCPS DDAH2 DDB2 DDR1 DDX43 DDX55 DDX6 DEFB116 DEFB127 DEFB128 DGCR2 DGKI DGKZ DHX40 DIO3 DIP2C DIRAS3 DLGAP2 DLGAP4 DLK1 DLX3 DLX4 DMAP1 DMKN DMTN DNAAF5 DNAJA1 DNAJC15 DNAJC2 DNAJC21 DNAJC3 DNPH1 DOK6 DPH7 DPP6 DPP9 DPPA5 DPYS DPYSL4 DTNB DTX3 DUOX1 DUSP5 DYNC1I1 DYSF DZIP1L EBF3 ECE2 EDNRA EFHD1 EFNA3 EFS EGR2 EIF2B3 EIF4E EIF4E3 EIF4EBP1 ELANE ELOVL4 ELP6 EPB41 EPB41L1 EPHA8 EPHX1 ERC1 ERGIC3 ERN2 ESYT3 ETHE1 EVI5 EVI5L EXD3 EXOC3L4 EXOSC2 EYA2 EYA4 F10 F7 FAAH FAM110B FAM117B FAM131C FAM162B FAM163A FAM184B FAM222A FAM228A FAM24B FANCE FAR1 FBLL1 FBRSL1 FBXL16 FBXL5 FBXL7 FBXO17 FBXO27 FBXO47 FCHSD1 FERMT1 FGF22 FHAD1 FIGLA FIGNL1 FJX1 FKBP1B FN3KRP FOLH1 FOXA2 FOXF1 FOXN3 FOXN4 FTL FUT4 GAB4 GABBR2 GADD45GIP1 GAL GALE GALNT6 GALNT9 GALNTL6 GALR1 GARIN5B GAS2L3 GBE1 GBP4 GCK GDF6 GET1 GFPT2 GIPC2 GIPR GIT2 GJA3 GLIPR1L2 GLTPD2 GNAL GOLGA8B GPC6 GPR155 GPR157 GPR25 GPR3 GPR37 GPR39 GPR78 GPR88 GPRC5B GRB2 GRB7 GREB1L GRHL1 GRID1 GRID2IP GRIK2 GRIN1 GRIN2D GRM6 GRM8 GRN GSDME GTF3A GUCY2D H1-0 H2AC6 HAPLN4 HAX1 HBA2 HBB HBQ1 HCN2 HIGD1A HLA-DQB2 HMGCS1 HNF1A HOXC10 HOXC11 HOXC4 HPCAL4 HPN HPSE2 HRAS HRK HS3ST6 HSP90AA1 HSPA4L HTR7 HYAL2 IARS2 ICAM5 IER3 IFI30 IFNLR1 IGDCC4 IGFBP1 IGSF8 IKZF3 IL11 IL7 IMPDH1 IPO11 ISOC2 ITGA2B ITPKA ITPR2 JADE1 JAKMIP3 JHY KASH5 KAT6B KATNBL1 KCNA3 KCNC1 KCND3 KCNH2 KCNH3 KCNJ9 KCNK10 KCNK4 KCNN3 KCNQ2 KCP KCTD1 KCTD12 KCTD14 KDELR3 KDM3A KDM4B KIAA1614 KIF17 KIF19 KIF1B KIF25 KIF26A KIF26B KLF1 KLHDC10 KLHDC8A KLHL21 KLHL35 KLHL36 KLHL40 KLHL42 KLHL8 KRABD3 KRCC1 KREMEN1 KREMEN2 KRT77 KRT8 KRT86 LAMA2 LARP1B LAT LDB3 LDLRAD4 LDLRAP1 LEMD2 LHX8 LLGL1 LMNTD2 LMO2 LMX1B LONP2 LOXL2 LPIN3 LPL LRBA LRIF1 LRRC2 LRRC47 LRRC71 LRRN4 LRRN4CL LTBP4 LTK LTN1 LYNX1 MACF1 MACROD1 MAD1L1 MAGI2 MAML2 MAN2B1 MANEAL MAP3K6 MAPK15 MAPK7 MAPRE2 MAPRE3 MARCKSL1 MARVELD1 MAST1 MATN4 MB MCCC1 MCMDC2 MCOLN1 MDFI MED26 MEDAG MEGF8 MEIOC MEIS2 MEIS3 MESP1 MESP2 MFN2 MGAT5B MIER2 MIGA1 MIS18BP1 MKRN2 MLNR MMEL1 MMP21 MOCOS MOGAT3 MOS MRGPRF MRPL24 MRPL42 MRPS15 MRPS25 MRPS35 MSH4 MT1A MT1M MTCL3 MTLN MTMR12 MTMR2 MTMR7 MYBPC2 MYF5 MYF6 MYL1 MYO1D MYO5A MYO7A MYT1L NAB1 NAF1 NAPSA NAT16 NBAS NBEAL1 NCAPH NDRG4 NDUFB10 NDUFB4 NEBL NEFL NEIL3 NEK9 NEURL1B NGB NGFR NHLH2 NICN1 NKD1 NKX3-1 NKX6-1 NLGN1 NLK NLRP14 NLRP6 NOG NOL3 NOS3 NOTCH4 NOTO NOX4 NPAS3 NPDC1 NPTXR NPY1R NR5A2 NREP NRG1 NRP1 NRROS NRXN2 NSD1 NSMAF NSUN4 NTN1 NTRK1 NTRK2 NTSR1 NUBPL NUP153 NUP58 NXN NXPH3 NXPH4 OPCML OPLAH OR1E1 OR1J4 OR5AU1 OSCP1 OSER1 OTP OTX1 OXCT1 OXT P4HA1 PACSIN1 PAFAH2 PALM PALS1 PANK3 PAOX PAQR4 PAQR9 PARD3B PAX3 PAX5 PBK PBX1 PCDH8 PCDHA1 PCLO PCNX4 PCSK2 PDE2A PDE4A PDIA5 PDZD7 PDZD8 PER3 PEX10 PFKFB2 PGGHG PGP PHETA2 PHGDH PHYHIP PIAS2 PIEZO2 PIGZ PIM1 PIWIL1 PKLR PKNOX2 PLAC8L1 PLAGL1 PLCD3 PLCH2 PLD1 PLLP PLOD2 PLTP PLXND1 PNLIPRP1 PNMA8B POLD2 POLE2 POLR1E POMC PON3 POU3F1 POU3F3 PPARG PPEF2 PPFIA1 PPFIA3 PPIB PPP1R21 PPP1R3G PPT2 PRDM14 PRDM2 PRDM4 PRDM8 PRDM9 PRICKLE1 PRICKLE2 PRKAA2 PRKCG PRKCZ PRMT2 PRMT6 PROCA1 PRPH PRR18 PRR23A PRR23B PRR23C PRRG4 PRRT1 PRRT4 PRSS22 PRSS33 PRSS36 PSRC1 PTBP3 PTCHD3 PTGDR PTGER3 PTGFRN PTH2R PTHLH PTOV1 PTP4A1 PTPRF PTPRN2 PTPRR PXDNL PXYLP1 PZP QNG1 R3HCC1L RAB11FIP3 RAB12 RAB20 RAB23 RAB29 RAB32 RAB33B RAB5B RAB7A RACGAP1 RAD54B RANBP1 RANBP3L RASD2 RASGEF1A RASGEF1C RASGRF2 RASL10A RBM20 RBM24 RBM38 RBM39 RBM42 RBMXL2 RBPJL RBPMS RD3 RELB REXO1 RFPL2 RFTN1 RHCG RHOD RIOK3 RIPK4 RIPPLY3 RNASEH2C RNF145 RNF207 RNF208 RNF220 RNPEP RNPEPL1 ROBO3 RP1 RPL23 RPL27A RPL31 RPL35 RPP21 RPRD2 RPS6KC1 RRAD RRAGD RRM2 RTKN RTN4RL2 RWDD2B RXFP3 RYBP SACK1C SACK1H SALL2 SAYSD1 SCARF2 SCD5 SCFD2 SCN4A SCOC SCRT1 SCUBE3 SDC1 SDCCAG8 SDK1 SEC61G SEMA3B SEMA6A SEMA6C SENP2 SEPHS1 SERHL2 SERTAD1 SETDB1 SFMBT2 SFN SGMS2 SGPP2 SH2D4A SHANK1 SHANK2 SHANK3 SHISA3 SHROOM1 SHROOM3 SIGIRR SIM1 SIX5 SKI SLC10A4 SLC12A8 SLC13A5 SLC16A12 SLC16A8 SLC17A7 SLC24A4 SLC25A18 SLC25A42 SLC25A51 SLC30A2 SLC34A2 SLC35D3 SLC38A10 SLC39A14 SLC39A4 SLC4A11 SLC51A SLC60A1 SLC6A18 SLC6A2 SLC6A3 SLC6A4 SLC7A4 SLC8A1 SLC9A1 SLC9A2 SLC9B1 SLFN13 SMAD2 SMAD3 SMAP1 SMARCC2 SMIM11 SMIM24 SMPD3 SMPDL3A SNRPF SNRPN SNTA1 SNX31 SOBP SOCS6 SOD3 SORCS2 SOWAHA SP6 SP7 SPACA1 SPAG5 SPAG7 SPDYA SPEG SPICE1 SPMAP1 SPMIP5 SPRYD4 SPSB1 SPTBN4 SPTBN5 SRCIN1 SRP68 SRP72 SRRM3 SRRM4 SSC5D ST8SIA1 STEAP2 STK10 STMN1 STOX2 STRADA SULT2B1 SUN1 SYBU SYCP1 SYNE4 SYT1 SYT10 SYT15 SYTL2 TACR1 TACR3 TACSTD2 TAF13 TAFA3 TAS1R2 TBC1D12 TBC1D15 TBC1D23 TBX1 TBX4 TCERG1L TCHH TDRD12 TEAD4 TEKTL1 TENM4 TENT5C TEX14 TEX26 TEX30 TFAP2A TFAP2D TFDP1 TH THBS4 TLE1 TLR5 TLX2 TM4SF5 TMC2 TMED1 TMEM108 TMEM151B TMEM171 TMEM190 TMEM200B TMEM229A TMEM229B TMEM232 TMEM243 TMEM263 TMEM61 TMEM74B TNFSF9 TNIK TNIP1 TNK1 TOM1L1 TOMM40 TOR2A TOX TP73 TPM3 TRADD TRAIP TRAM1 TRANK1 TRAPPC10 TRARG1 TRIM2 TRIM31 TRIM33 TRIM36 TRIM54 TRIM67 TRIM7 TRIM72 TRIM9 TRIP10 TRPC3 TRPC6 TSFM TSNARE1 TSPAN2 TSPAN9 TSPEAR TTC14 TTC22 TTC9B TTYH3 UBAP2 UBE2Q2 UBE3A UBE3D UBE4A UBLCP1 UGDH UNC13A UPF2 UPP1 USP2 USP29 USP31 USP35 USP43 UVSSA VASH1 VAT1L VDAC3 VPS37B VPS54 VSTM2B VWA3B VWA5B1 WDR43 WDR48 WFIKKN2 WIPF3 WNK4 WNT10A WNT7B YAE1 YARS2 YEATS2 YOD1 YWHAQ ZAR1 ZBTB12 ZBTB44 ZC3H14 ZC3H4 ZDHHC12 ZDHHC5 ZFP82 ZFTRAF1 ZIC4 ZIK1 ZMYM2 ZMYM5 ZNF133 ZNF135 ZNF16 ZNF2 ZNF23 ZNF232 ZNF264 ZNF280D ZNF281 ZNF311 ZNF331 ZNF34 ZNF396 ZNF397 ZNF438 ZNF497 ZNF536 ZNF541 ZNF619 ZNF648 ZNF654 ZNF69 ZNF714 ZNF77 ZNF837 ZNF880 ZPBP2 ZSCAN1 ZSWIM5

Column: 12864_2015_2034_MOESM4_ESM.csv--gene_assoc
Genes (1997): AADAT ABCA13 ABCA5 ABCB7 ABCD3 ABCD4 ABCG4 ACBD4 ACE2 ACLY ACOT9 ACSL4 ACTA1 ACTB ACTC1 ACTN1 ACTN2 ACTN3 ACTN4 ACTRT1 ACVR1C ADAM33 ADAMTS2 ADAMTSL5 ADAR ADARB2 ADCY9 ADCYAP1 ADD3 ADGRA1 ADGRB2 ADGRD2 ADGRG2 ADGRG4 ADPRHL1 ADRB1 ADRB3 AFF2 AGAP3 AGBL4 AGRN AHNAK AIFM1 AKAP12 AKAP14 AKAP4 ALAS2 ALDH1A3 ALG13 ALK ALKAL1 ALKBH3 ALOX15 ALPK3 ALX4 AMER1 AMER2 AMMECR1 AMN AMOT ANGPTL6 ANK1 ANKDD1A ANKMY1 ANKRD11 ANKRD30B ANKRD33B ANKRD44 ANKRD50 ANKRD9 ANOS1 AP1S2 AP2B1 AP3S2 APBB2 APC2 APCDD1 APCS APEX2 APLN APOA5 APOB APOLD1 APOOL AQP11 AQP5 AR ARAF ARAP3 ARF5 ARFGEF3 ARHGAP10 ARHGAP4 ARHGAP6 ARHGEF19 ARHGEF6 ARHGEF9 ARID1B ARID3C ARK2C ARL13A ARL5C ARMCX1 ARMCX2 ARMCX3 ARMCX4 ARMCX5 ARMCX6 ARPP21 ARR3 ARRB2 ARSD ARSF ARSH ARX ASB11 ASB12 ASB9 ASCL2 ASIC1 ASIC4 ASPNAT ASRGL1 ASTN2 ASXL1 ASXL2 ASZ1 ATG4C ATG5 ATG9B ATM ATOH8 ATP11A ATP11C ATP1A1 ATP1A2 ATP1B4 ATP2B3 ATP5MC2 ATP6AP1 ATP6AP2 ATP6V1B1 ATP7A ATP8B3 ATRX ATXN3L AURKC AVPR2 AWAT2 AXDND1 AXL B3GALT4 B3GNT9 BACH1 BAG2 BAZ2B BBS10 BCAM BCL11A BCL11B BCL2L10 BCLAF3 BCOR BCORL1 BEGAIN BEND2 BEST2 BEX1 BEX2 BEX3 BEX4 BEX5 BFSP2 BGN BHLHA9 BICDL2 BIK BLCAP BMP15 BMP7 BMS1 BMX BNC1 BNIP3 BOLL BORCS7 BRCA2 BRD10 BRDT BRS3 BRWD1 BRWD3 BST1 BTAF1 BTBD19 BTF3 BTG3 BTK C10orf53 C12orf56 C14orf93 C15orf40 C17orf75 C18orf54 C1GALT1C1 C1QL1 C1QL3 C1QL4 C1QTNF8 C1orf115 C1orf174 C1orf21 C1orf53 C2CD4A C2orf81 C3 C3orf62 C3orf70 C6orf132 CA14 CA5B CABP5 CACNA1A CACNA1C CACNA1F CACNA1H CACNA2D1 CACNA2D2 CACNA2D3 CACNB4 CACNG2 CACNG6 CACNG8 CACYBP CADM1 CALCA CALCR CAMKK2 CAPN2 CAPN6 CAPSL CASK CASP12 CASR CATSPERT CAVIN3 CBARP CBLL2 CBLN2 CBR3 CC2D2A CCDC106 CCDC120 CCDC13 CCDC134 CCDC160 CCDC169 CCDC172 CCDC177 CCDC190 CCDC22 CCDC63 CCDC71 CCDC8 CCDC85A CCDC85C CCK CCKBR CCL11 CCL20 CCL8 CCNB3 CCNE1 CCNF CCNI2 CCNO CCNP CCNQ CCSAP CD209 CD40LG CD6 CD72 CD8A CD9 CD93 CD99L2 CDC42BPB CDC42EP1 CDC50B CDH15 CDH20 CDH22 CDH23 CDH3 CDH9 CDIN1 CDK16 CDK18 CDK6 CDKL5 CDKN2C CDO1 CDX1 CDX4 CEACAM5 CELF3 CELF4 CENPC CENPI CENPV CEP112 CEP170B CERS2 CERS3 CERS4 CES1 CFAP161 CFAP20DC CFAP298 CFAP44 CFAP47 CFAP74 CFD CFDP1 CFP CGNL1 CGREF1 CH25H CHADL CHCHD6 CHCT1 CHGA CHM CHRDL1 CHRM1 CHRNB1 CHRNB4 CHRND CHST11 CHST12 CHST7 CHST8 CIDEA CILP2 CITED1 CKM CLCN4 CLCN5 CLDN2 CLDN5 CLDND1 CLEC11A CLIC2 CLMN CLPTM1L CLTRN CLYBL CNGA2 CNKSR1 CNKSR2 CNMD CNRIP1 COCH COG1 COL11A1 COL11A2 COL13A1 COL16A1 COL23A1 COL25A1 COL2A1 COL9A1 COLGALT2 COQ3 COX16 COX4I2 COX5B COX6B2 COX7A2 COX7B COX7C CPD CPEB1 CPLANE1 CPLX1 CPM CPN1 CPOX CPXCR1 CRABP1 CRB3 CREB3L1 CREB5 CREBBP CRH CRHR1 CRIPTO3 CRISP2 CRLF1 CROCC CRTC1 CRYL1 CSMD1 CSNK1D CSNK1E CSNK2A1 CSPG5 CSRNP1 CSRNP2 CST6 CSTF2 CT45A1 CT47B1 CT55 CT83 CTAG2 CTBP2 CTIF CTNNA2 CTPS1 CTPS2 CTSF CTSL CTSZ CTTNBP2NL CUEDC1 CUL4B CUX2 CXADR CXCL5 CXorf38 CYGB CYP1A1 CYP1B1 CYP26C1 CYP2E1 CYP2J2 CYP2U1 CYP4F12 CYP7B1 CYSLTR1 DAAM2 DACH1 DACH2 DACT3 DCAF12L1 DCAF12L2 DCAF8L1 DCAF8L2 DCHS2 DCPS DCX DDAH1 DDAH2 DDB2 DDR1 DDX3X DDX53 DDX55 DDX6 DEFB116 DEFB118 DEFB128 DEMA1 DENND2D DES DGAT2L6 DGCR2 DGKK DGKZ DHX40 DIAPH2 DIO3 DIP2C DIPK2B DIRAS3 DKC1 DLEU7 DLG3 DLGAP2 DLGAP4 DLK1 DLL3 DLX4 DMAP1 DMD DMKN DMPK DMTN DNAAF5 DNAH2 DNAH6 DNAI3 DNAJA1 DNAJC15 DNAJC2 DNAJC21 DNAJC3 DNALI1 DNASE1L1 DNPEP DNPH1 DOC2A DOCK11 DOK6 DPH7 DPP10 DPP6 DPP9 DPPA5 DPYS DRC1 DRP2 DTNB DTX3 DUSP21 DUSP29 DUSP4 DUSP5 DUSP9 DYNC1I1 DYNLT3 DYSF DZIP1 DZIP1L EBF3 EBF4 EBP ECE2 EDA EDA2R EDNRA EFHC2 EFHD1 EFNA1 EFNA3 EFNB1 EFR3B EFS EGFL6 EGFLAM EGR2 EIF1AX EIF2B3 EIF2S3 EIF4E EIF4EBP1 ELANE ELAVL4 ELF4 ELK1 ELOVL4 EMD ENOX2 ENTPD2 EPB41 EPB41L1 EPHA10 EPHA8 EPHX1 EPOP ERAS ERC1 ERGIC3 ERI1 ERN2 ESRP2 ESX1 ESYT3 ETHE1 ETNK2 EVI5 EVI5L EVX1 EXD3 EXOC3L4 EXOSC2 EYA4 EZHIP F10 F8 F9 FAAH FAAH2 FAAP20 FAM110B FAM110C FAM117B FAM120C FAM131C FAM162B FAM163A FAM171A1 FAM184B FAM186B FAM199X FAM222A FAM228A FAM3A FAM47A FAM47B FAM50A FAM9A FAM9B FAM9C FANCD2OS FAR1 FATE1 FBLL1 FBLN7 FBRSL1 FBXL16 FBXL5 FBXL8 FBXO17 FBXO27 FBXO47 FCHSD1 FERMT1 FEZ1 FFAR4 FGD1 FGF13 FGF16 FGF18 FGF20 FGF22 FGF8 FHIT FHL1 FHL2 FIBIN FIGLA FIGNL1 FKBP1B FLNA FLYWCH1 FMR1NB FOXA2 FOXF1 FOXH1 FOXK1 FOXN3 FOXN4 FOXO4 FOXP3 FOXP4 FOXR1 FOXR2 FRAS1 FRMD4A FRMD7 FRMPD4 FSTL1 FTHL17 FTL FTSJ1 FUNDC1 FUNDC2 FUT2 FUT4 FYB2 GAB3 GAB4 GABRA3 GABRA5 GABRE GABRQ GADD45GIP1 GAGE10 GAL GALE GALNT6 GALNT9 GALR1 GAREM2 GARIN5B GAS2L2 GATA1 GBE1 GBP4 GCK GDF15 GDF2 GDF6 GDNF GDPD2 GEMIN8 GET1 GFAP GFPT2 GFRA1 GIPC2 GIPR GJA3 GJB2 GJB6 GJD3 GK GLB1L GLI4 GLIPR1L2 GLOD5 GLRA2 GLUD2 GNAL GNG12 GNG13 GNL3L GOLGA5 GOLM1 GPC3 GPC4 GPKOW GPM6B GPNMB GPR101 GPR119 GPR143 GPR157 GPR173 GPR174 GPR19 GPR25 GPR3 GPR37 GPR39 GPR50 GPR88 GPRASP1 GPRASP2 GPRASP3 GPRC5B GPT2 GPX5 GRAMD2A GRB10 GRB2 GRB7 GREB1L GRHL1 GRIA3 GRID1 GRID2IP GRIK2 GRIK4 GRIN1 GRIN2D GRIPAP1 GRM5 GRM6 GRM8 GRPR GSDME GSPT2 GSTP1 GTF3A GUCY2D GUCY2F GYG2 H1-0 H2AP HAPLN4 HAUS7 HAX1 HBQ1 HCCS HCFC1 HCN2 HDAC6 HDAC8 HDX HECW1 HELZ HEPH HES3 HEYL HHIPL1 HIGD1A HILPDA HLA-DMB HLA-DQB2 HLA-G HLTF HLX HMGB3 HMGN5 HMSD HNRNPF HORMAD2 HOXC10 HOXC4 HPCAL4 HPN HPRT1 HR HRC HRK HS6ST2 HSD17B10 HSPA12B HSPA2 HSPA4L HTATSF1 HTR2C HTR7 HUWE1 HYAL2 HYDIN HYI ICAM5 IDS IDUA IER5 IFI30 IFNLR1 IFT172 IGBP1 IGDCC3 IGDCC4 IGFBP1 IGFBP2 IGFBP3 IGSF1 IKZF3 IL11 IL13RA1 IL13RA2 IL15RA IL17D IL1RAPL1 IL1RAPL2 IL2RG IL36R IMPDH1 INTS6L IQSEC2 IRS4 ISOC2 ITGA2B ITGAE ITIH6 ITM2A ITPKA ITPR2 JADE1 JADE3 JAKMIP3 JHY KASH5 KBTBD11 KCNA1 KCNA3 KCNC1 KCND1 KCND3 KCNE5 KCNH2 KCNH3 KCNIP2 KCNJ12 KCNJ9 KCNK10 KCNK4 KCNK6 KCNQ1 KCNQ2 KCNS1 KCP KCTD1 KCTD14 KDELR3 KDM2B KDM5B KDM5C KDM6A KIAA1210 KIAA1614 KIF12 KIF25 KIF26A KIF26B KIF3C KIFC3 KITLG KLB KLC3 KLF1 KLF14 KLF8 KLHL13 KLHL15 KLHL21 KLHL34 KLHL35 KLHL36 KLHL4 KLHL40 KLHL42 KLHL8 KLRG2 KRABD3 KRABD4 KRCC1 KREMEN1 KRT12 KRT7 KRT77 KRT8 KRT81 KRT85 KRT86 L1CAM LAG3 LAGE3 LAMA2 LAMB2 LAMP2 LANCL3 LARP1B LAS1L LASP1 LAYN LBX2 LDAH LDHAL6A LDLRAD4 LDLRAP1 LDOC1 LEMD2 LEP LHFPL1 LHX8 LIMCH1 LLGL1 LMBR1L LMCD1 LMNTD2 LMO2 LMO3 LMX1B LONP2 LONRF3 LOXL2 LPAR4 LPIN3 LPL LRAT LRBA LRCH2 LRIF1 LRRC2 LRRC27 LRRC71 LRRN4 LRRN4CL LTBP4 LTK LTN1 LUZP4 LY6G5C LYL1 LYNX1 MACF1 MACROD1 MACROH2A2 MAD1L1 MAGEA1 MAGEA10 MAGEA4 MAGEA8 MAGEB1 MAGEB10 MAGEB16 MAGEB18 MAGEB2 MAGEB3 MAGEB6 MAGEC1 MAGEC2 MAGEC3 MAGED1 MAGED2 MAGEE1 MAGEE2 MAGEH1 MAGIX MAGOH MAGT1 MAL2 MAMLD1 MAN2B1 MANEAL MAOA MAOB MAP3K11 MAP3K15 MAP3K6 MAP4K4 MAP7D2 MAP7D3 MAPK15 MAPRE1 MAPRE3 MARCHF3 MARCKSL1 MARVELD1 MAST1 MAST4 MATN4 MB MBNL3 MBTPS2 MCCC1 MCF2 MCMDC2 MCOLN3 MCTS1 MDFI ME1 MECP2 MED12 MED14 MEDAG MEI1 MEIOC MEIS2 MESP1 MESP2 MFN2 MFSD1 MFSD2B MGAT4C MGAT5B MID1 MID1IP1 MID2 MIER2 MIS18BP1 MKRN2 MLNR MMADHC MMEL1 MMGT1 MMP11 MMP14 MMP21 MOCOS MOGAT3 MORC4 MORF4L1 MORF4L2 MOS MOSPD1 MPP1 MPZL2 MRGPRF MRPL42 MRPS15 MRPS25 MRPS35 MSC MSH4 MSL3 MSN MT1A MT1E MT1M MTCL3 MTLN MTM1 MTMR1 MTMR12 MTMR2 MTMR7 MTMR8 MUC4 MX1 MXRA5 MXRA8 MYBPC2 MYF5 MYF6 MYO1C MYO1D MYO3A MYO5A MYO7A MYOM1 MYORG MYRF MYT1L NAALADL1 NAF1 NALF2 NAP1L2 NAPSA NCAM2 NCAPH NDP NDUFB11 NDUFB4 NEBL NECTIN4 NEK9 NES NET1 NEURL1B NEUROG1 NEXMIF NFATC1 NFIX NGB NGFR NHEJ1 NHLH2 NHS NHSL2 NICN1 NKAP NKAPL NKD1 NKRF NKX3-1 NKX6-1 NLGN1 NLGN2 NLGN3 NLGN4X NLRP14 NLRP6 NODAL NOL3 NOS1 NOS2 NOS3 NOTCH1 NOTO NOX1 NPAS4 NPDC1 NPFFR2 NPM2 NPY1R NR0B1 NR5A2 NREP NRG1 NRK NRROS NRXN1 NRXN2 NSD1 NSUN4 NT5C1B NTN1 NTN3 NTSR1 NUBPL NUDT10 NUDT11 NUP153 NUP58 NUP62CL NWD2 NXF3 NXN NXPH1 NXPH3 NXPH4 NXT2 NYX OBSCN OCRL OLFML3 OPCML OPHN1 OPLAH OPN1LW OR10J5 OR13H1 OR14J1 OR2L13 OR5AU1 OSCP1 OSER1 OSMR OTC OTOP3 OTP OTUD5 OTUD6A OTX1 OVOL1 OXCT1 OXT P2RY10 P2RY4 P4HA3 PABIR3 PABPC3 PABPC5 PACSIN1 PAGE1 PAGE2 PAGE2B PAGE3 PAGE4 PAGE5 PAK3 PALM PANK3 PAOX PAQR5 PARD3B PASD1 PATL1 PAX5 PAX6 PBDC1 PBK PCDH10 PCDH19 PCDH8 PCDHA1 PCSK1N PCSK2 PCYT1B PDE2A PDE4A PDE6B PDGFRA PDHA1 PDK3 PDLIM4 PDZD4 PDZD7 PDZD8 PDZRN3 PER3 PET117 PEX10 PF4V1 PFKFB1 PFN3 PGAM2 PGBD5 PGGHG PGK1 PGLYRP2 PGRMC1 PHACTR2 PHAF1 PHETA2 PHEX PHF2 PHF6 PHF8 PHGDH PHKA1 PHKA2 PHKG1 PHYHIP PIAS2 PIEZO1 PIEZO2 PIGA PIGZ PIM2 PIN4 PIR PITPNM3 PIWIL1 PJA1 PKDREJ PKLR PKNOX2 PLA2G4D PLAC1 PLAC8L1 PLAGL1 PLBD1 PLCB2 PLCD3 PLCH2 PLD1 PLEK2 PLEKHA2 PLEKHB1 PLIN1 PLLP PLOD2 PLP1 PLP2 PLS3 PLTP PLXNA3 PLXNA4 PLXNB1 PLXNB3 PLXND1 PNCK PNLDC1 PNLIPRP1 PNMA3 PNMA5 PNMA8B PNPLA4 POF1B POGLUT3 POLA1 POLD2 POMC PON3 PORCN POU3F1 POU3F3 POU3F4 PPARG PPEF1 PPFIA1 PPFIA3 PPFIA4 PPIB PPM1L PPP1R13B PPP1R13L PPP1R17 PPP1R2C PPP1R3F PPP1R3G PPP2R5C PPP4R3C PRAF2 PRDM14 PRDM2 PRDM4 PRDM8 PRDM9 PRDX4 PRICKLE1 PRICKLE2 PRICKLE3 PRKCG PRKCZ PRKX PRMT2 PRMT6 PROCA1 PROP1 PRPH PRPS1 PRPS2 PRR18 PRR23A PRR23B PRR23C PRR32 PRRG1 PRRG3 PRRG4 PRRT4 PRSS21 PRSS22 PRSS23 PRSS36 PRSS50 PSD PSMD6 PSRC1 PTBP3 PTCHD1 PTCHD3 PTGDR PTGDS PTGER1 PTGER3 PTGFRN PTH2R PTHLH PTOV1 PTP4A1 PTPRE PTPRF PTPRN2 PUDP PURA PXDNL PXYLP1 PZP QKI QNG1 RAB11FIP3 RAB11FIP4 RAB12 RAB20 RAB33A RAB33B RAB39B RAB3B RAB40A RAB40AL RAB5B RAB5IF RAB6B RAB7A RAB9A RAB9B RAD54B RADX RAET1L RAI2 RANBP3L RAP2C RASGEF1A RASGEF1C RASGRF2 RASIP1 RASSF2 RBBP7 RBM10 RBM20 RBM24 RBM3 RBM38 RBM39 RBM41 RBM46 RBM47 RBMX2 RBPJL RBPMS RD3 RELB REM2 RENBP REPS2 RFPL2 RGMA RGN RHCG RHOD RHOXF1 RIN1 RIOK3 RIPK4 RIPPLY3 RLF RLIM RNF128 RNF145 RNF17 RNF175 RNF207 RNF208 RNF220 RNPEP RNPEPL1 RP1 RP2 RPGR RPL23 RPL27A RPL31 RPL35 RPL36A RPL39 RPLP1 RPS4X RPS6KA3 RPS6KA4 RPS6KA6 RPS6KC1 RPS7 RRAD RRAGB RRM2 RS1 RSPO4 RTBDN RTKN RTL3 RTL8A RTL8B RTL8C RTN4RL2 RUNX1 RWDD2B RWDD3 RXFP3 S100A10 S1PR5 SACK1C SACK1F SACK1H SAGE1 SARM1 SASH3 SAT1 SATL1 SAXO5 SBK2 SCARF2 SCD5 SCFD1 SCG5 SCML1 SCML2 SCN4A SCN4B SCOC SCRT1 SCRT2 SCUBE2 SCUBE3 SDC1 SDHAF1 SDK1 SDR42E1 SEC14L4 SEC61G SECTM1 SEMA3B SEMA6A SEMA6C SENP2 SEPTIN6 SEPTIN8 SERPINA7 SERPINB11 SETDB1 SEZ6 SFMBT2 SFN SFRP4 SFTPC SFXN5 SGMS2 SGPP2 SH2D1A SH2D4A SH3KBP1 SHANK1 SHANK2 SHANK3 SHCBP1L SHFL SHH SHISA3 SHISA6 SHISAL2A SHROOM1 SHROOM2 SHROOM3 SHROOM4 SHTN1 SIAH3 SIGIRR SIRAL2 SIX5 SKI SLC10A3 SLC10A4 SLC12A8 SLC13A5 SLC15A4 SLC16A12 SLC16A2 SLC16A8 SLC17A7 SLC17A8 SLC18A2 SLC23A1 SLC24A4 SLC25A14 SLC25A18 SLC25A23 SLC25A42 SLC25A43 SLC25A51 SLC25A53 SLC27A2 SLC29A4 SLC35A2 SLC35B3 SLC35C1 SLC35D3 SLC38A10 SLC38A5 SLC39A14 SLC39A4 SLC4A11 SLC51A SLC5A1 SLC60A1 SLC6A14 SLC6A18 SLC6A2 SLC6A4 SLC6A8 SLC7A3 SLC7A4 SLC8A1 SLC9A2 SLC9A6 SLC9A7 SLC9B1 SLFN13 SLITRK1 SLITRK2 SLITRK4 SMAD2 SMARCA1 SMARCC2 SMIM24 SMOC2 SMPD3 SMPDL3A SMPX SMS SNCB SNED1 SNRPF SNX12 SNX31 SOBP SOCS6 SOD3 SORCS2 SOWAHD SOX21 SOX3 SOX30 SOX7 SP6 SP7 SPACA1 SPACA5 SPACA6 SPATS1 SPDYA SPEG SPIB SPICE1 SPIN2A SPIN2B SPIN3 SPIN4 SPMAP1 SPMIP5 SPMIP8 SPOCK2 SPON1 SPSB1 SPTBN5 SRCIN1 SRP72 SRPK3 SRPX SRPX2 SRRM3 SSBP3 SSC5D SSPN SSX3 SSX7 ST14 ST8SIA1 ST8SIA2 STAG2 STARD8 STEAP2 STEEP1 STK10 STK26 STK32C STMN1 STMN3 STOM STOX2 STRADA STS STX1B SUMF1 SUN1 SUPT20HL2 SUV39H1 SYAP1 SYBU SYCP1 SYN1 SYNPO SYP SYT10 SYT15 SYT2 SYT8 SYTL2 SYTL4 TAB3 TACR1 TACR2 TACR3 TACSTD2 TAF13 TAF7L TAF9B TAFA3 TAS1R2 TASL TBC1D12 TBC1D15 TBC1D19 TBC1D20 TBC1D23 TBC1D25 TBC1D8B TBL1X TBPL2 TBX1 TBX22 TBX4 TCEAL1 TCEAL2 TCEAL3 TCEAL4 TCEAL5 TCEAL6 TCEAL7 TCEAL8 TCEAL9 TCEANC TCERG1L TCHH TCN2 TDRD12 TDRD5 TDRP TEAD4 TEKTL1 TENM1 TENM4 TENT5C TENT5D TERT TET1 TEX11 TEX13B TEX14 TEX2 TEX26 TEX30 TFAP2A TFAP2D TFDP1 TFDP3 TFE3 TFPI2 TGFB3 TGIF2LX TH THBD THBS4 THOC2 THRB THUMPD3 TIMP2 TINAGL1 TIPE3 TKTL1 TLE1 TLR5 TLR7 TLX2 TM4SF5 TMC2 TMEM108 TMEM121 TMEM128 TMEM151A TMEM151B TMEM158 TMEM164 TMEM171 TMEM185A TMEM187 TMEM190 TMEM200B TMEM200C TMEM214 TMEM229A TMEM229B TMEM232 TMEM243 TMEM255A TMEM263 TMEM278 TMEM35A TMEM47 TMEM61 TMEM74B TMEM98 TMLHE TMSB15A TNFAIP8 TNK1 TNMD TNNT1 TNRC6C TNXB TOM1L1 TOMM40 TOR2A TOX TOX3 TP53I3 TP73 TRADD TRAM1 TRANK1 TRARG1 TRIL TRIM15 TRIM2 TRIM26 TRIM31 TRIM36 TRIM44 TRIM54 TRIM61 TRIM67 TRIM7 TRIM72 TRIM9 TRMT2B TRO TRPC3 TRPC4AP TRPC6 TRPV4 TSC22D3 TSLP TSNARE1 TSPAN2 TSPAN6 TSPAN7 TSPYL2 TSR2 TTBK1 TTC22 TTC23L TTC39A TTC9B TTYH3 TUBGCP5 TVP23A TXLNG UBA1 UBAP2 UBE2A UBE2E2 UBE2Q2 UBE3A UBE4A UBL4A UBLCP1 UBQLN2 UBXN2A UCK2 UGDH UNC13B UPF2 UPF3B UPP1 UPRT USP11 USP2 USP29 USP35 USP43 USP44 USP51 USP9X UTF1 UTP14A UVSSA VASH1 VAT1L VBP1 VCF2 VENTX VGLL1 VIPR2 VMA21 VPS26C VPS37B VPS54 VRK2 VSIG1 VSIG4 VSTM2B VWA2 VWA3B VWA5B1 VWA7 WAS WDR13 WDR27 WDR35 WDR44 WDR45 WFDC2 WFIKKN2 WIPF3 WNK3 WNK4 WNT10A WNT2B WNT7B WWC3 XAGE3 XAGE5 XIAP XK XKR6 XKRX XPNPEP2 YARS2 YBX2 YEATS2 YIPF6 YWHAQ ZAR1 ZBTB12 ZBTB33 ZBTB38 ZBTB44 ZC2HC1C ZC3H12B ZC3H12D ZC3H14 ZC4H2 ZCCHC12 ZCCHC13 ZDHHC14 ZDHHC15 ZDHHC5 ZDHHC9 ZFP82 ZFP92 ZFTRAF1 ZFX ZIC3 ZIC4 ZIK1 ZMAT1 ZMYM2 ZNF133 ZNF135 ZNF157 ZNF16 ZNF185 ZNF232 ZNF235 ZNF264 ZNF275 ZNF280C ZNF280D ZNF281 ZNF311 ZNF331 ZNF34 ZNF396 ZNF41 ZNF497 ZNF518B ZNF536 ZNF541 ZNF624 ZNF630 ZNF648 ZNF662 ZNF69 ZNF711 ZNF714 ZNF75D ZNF764 ZNF81 ZNF837 ZNF880 ZPBP ZPBP2 ZSCAN1 ZSWIM5 ZXDA ZXDB
